Paper: PMC12663032
Gene lists read by software from the paper's tables and supplementary files (Rummagene). Names were converted to human gene symbols, whatever the organism studied; row order is not kept.

Column: mmc7.xlsx-Supp_T_3-Supplemental_Table_3_Differentially_Expressed_Genes_IFNg_vs_Vehicle
Genes (974): CTTNBP2NL, MYCBP2, OXSR1, B2M, NRG1, ARHGAP21, PRRC2C, EHD1, GNPAT, ZNFX1, PSMD1, LRR1, ITGB1, RAF1, ZYX, COL6A2, ADAR, PSMB8, SLC20A1, GNAI2, HLA-C, TRIO, GNB2, MMP14, HACD3, PCBP4, SSH1, MYH9, GOT2, TCF4, SEPTIN2, CCND1, MACF1, GLO1, FOS, PRKDC, LUC7L3, METTL9, MRPL57, DGCR6L, HSD17B10, NF1, SKA2, NET1, SRSF2, ROCK1, RSRC1, MXRA8, NFIX, ATP5PD, CUL3, PHIP, CALHM2, CACYBP, SLC44A1, SEPTIN11, CAST, ASPH, HERC4, RBMX, SFPQ, NRBP1, PLS3, TNRC18, DCK, DPYSL2, TPST1, AKAP12, TRIOBP, RBMS1, TJP1, HLA-DRB5, ADAM10, CAV1, BICC1, STMN1, SRRM1, SQOR, RPS26, VEGFC, AP2A1, CBX5, HERC2, TAGLN2, TGM2, MAP7D1, ADAMTS12, RNPEP, LGALS3BP, PLSCR1, TKT, ACLY, ZC3H7B, MRPL12, HMGN2, ZWINT, EIF4G1, SAFB, HLA-DRA, MPRIP, NCOR1, ADK, PTK2, TYMS, IFITM1, HSPE1, MAB21L1, HMGN3, CYB5R3, HSP90AB1, KPNA2, FLOT1, UHMK1, PSD3, SIPA1L1, ACOT7, CRIP1, MSN, CDC42EP3, LRP10, APP, KLHL21, TWSG1, CBY1, MKLN1, PDXDC1, UGDH, NCOR2, FTSJ3, SRSF11, GADD45GIP1, ABI3BP, CXXC5, EIF2AK4, AKIP1, MRPL41, NREP, DLG1, UTRN, BCL2L1, ARHGAP29, LIMA1, OPTN, BDKRB1, HSPA1A, SPTAN1, HLA-DQB1, AP3B1, EXOC4, NUCKS1, ABCF1, AOPEP, HINT2, LOXL1, SYNJ2, PPP2R5C, GPI, LSM2, WNT5B, DCTN3, PALM2AKAP2, DPCD, GALNT10, ISG15, MBOAT2, XPNPEP1, IFITM3, JUNB, HLA-E, IFI27, PDLIM1, MRPS26, GBF1, HP1BP3, ITPRID2, HSF1, IFI35, UBE2S, F2R, CAV2, SIX1, PXN, EIF3B, TK1, CSTF3, NID2, LAYN, MAGED1, PRKG1, SLC38A5, LSM5, RALGPS2, NSD2, DAB1, LSM3, RPA3, ETFB, TAP2, SCFD2, HLA-DRB1, GSTK1, ZEB1, VCL, GIPC1, CENPW, YWHAH, ANKH, TRIM28, FMN2, SKIC3, MAZ, RMDN1, MCM7, OCIAD2, DST, COPB2, DOCK10, NMT1, EIF1AX, NRP1, ANKUB1, MBNL1, VARS1, UBB, OSR1, ENG, HNRNPUL1, REV3L, NPC2, CBR3, VASN, NRDC, SLC25A5, ANP32E, LAP3, MMP2, MT-CO2, NEK10, S100A2, HLA-B, NEGR1, KLF6, CKLF, SERPINB6, RBX1, DUT, CALD1, MAPKAP1, ACTN1, HMGA1, TRIP12, RPA1, SSRP1, LAMA4, CAMK2D, RSPRY1, HLA-DMA, TUBB3, FSCN1, PSMB5, RNF213, ITM2B, PPP5C, MAP4, ILK, ACTG1, PDLIM4, KANK2, MTHFD1L, PAFAH1B1, MTHFD1, SRPK1, UACA, C14orf119, PDE4DIP, MCM3, SULF1, NICOL1, HMGN1, PRPF8, PARD3, IL6ST, KPNB1, USP9X, ERC1, IPO9, RASAL2, PAPPA, RBPMS, ABHD5, TPR, SEC31A, MT-ND5, SP100, SLC2A4RG, CKS2, BIN3, CRIM1, ACTB, ARHGAP18, COX6B1, TLN1, H2AZ2, NCKAP1, PDLIM7, CARHSP1, PCNX1, PPFIBP1, RAB14, FLII, SEC24D, CDK6, ILF3, SLC4A7, ID2, TRHDE, ACTR2, BCAR3, SNRPC, NIBAN2, PLEC, NONO, LAMP1, SERINC2, PLIN3, PLXNB2, KLF4, MEAK7, DCBLD2, HLA-DPB1, SF3B1, LASP1, PSMD2, FERMT2, NOC2L, KDM2A, HNRNPA1, HSPA1B, UBE2C, DTYMK, HNRNPD, TFPI2, NUMA1, PFN2, NDUFB10, HNRNPDL, SEPTIN7, HSBP1, ERAP2, PBX1, PRELID1, PRMT2, NAV3, VRK2, IFI30, CYB5D2, COPB1, ATP5MC3, KHDRBS1, PACSIN2, CAPN1, ITGA5, BLOC1S1, TUSC3, TGFBR2, SVIL, BCL9L, DNMT1, AURKAIP1, HNRNPA3, NRIP1, UHRF1, DYNC1H1, MTLN, PLCB4, PPP1R7, RAD21, PLPP3, SMC2, TPGS2, GNG11, ALPK2, SETD5, UBE2L6, PSME2, RBMS3, ZMIZ1, PTEN, ANTXR2, HNRNPU, CARM1, CAPRIN1, FOXO3, JPT1, PCGF2, CHD4, ZNF827, ADAM19, CACNA1C, COL4A1, SELENOW, XPO1, IGFBP7, POLE4, CYC1, RALB, PPIH, S100A11, MT-ND4, IL32, PDGFRB, DNAJC9, COL6A1, ITGB5, NDUFA6, TRAK1, ARHGAP22, TAPBP, COL5A1, PLAAT4, CLDN11, CDH2, QSOX1, LIMS1, CREB3L1, GGACT, NEXN, CD248, STAT1, RIN2, SEMA7A, KANK1, STC1, SMURF2, CDKN3, MAP1A, LRPPRC, EIF5A, ACSL3, REX1BD, SH2B3, HMGB1, BNC2, SH3D19, GUK1, ADAMTS1, ADI1, SMIM3, RECQL, LMNB2, HLA-F, RRM1, SF3B3, HES1, MRC2, DEK, RANGAP1, XRCC6, RBPJ, PHLDB1, RUNX1, DYNLL2, ANKRD17, BMPR2, HMGB2, TUBA1B, MYO10, FUS, IER5, RAC1, PALLD, MALSU1, AKAP13, API5, SRSF4, LSP1, MAML2, UBE2T, FLNB, BPTF, PDGFRA, FOXP1, PLAU, HDAC7, STAG1, DDX1, ACOT13, FOSB, PPP4C, HDAC1, CRABP2, ACTN4, ISLR, BIRC5, CALM1, CENPN, FBXL5, PSMB9, NUMB, MYO9A, LRRC41, WNT5A, TSPAN4, FAM120A, RAD23A, IFI27L2, BCAR1, CLU, BAZ1B, SCARB2, TBL1XR1, TUBB4B, PCLAF, FLNA, GRB2, NASP, KIRREL1, PRKCSH, APCDD1L, CBLB, CST3, CCDC88A, CNN2, IRF9, DYNC1I2, HLA-DPA1, LMO7, EMP1, SERPING1, MARCKS, PCNA, PPP1R14B, OAF, VAMP5, PDS5A, ZC3H3, GAPDH, PKN2, POLR2L, TSC22D2, SNX3, MYO1E, TSPAN5, SDHA, LYPLAL1, SPATS2L, UBE2E3, KIFBP, TXNIP, ANAPC11, HSPB1, ADAMTS2, SMC4, THBS1, NR3C1, CSE1L, ADAMTSL1, TMSB4X, PLEKHA5, MYOF, MT1M, SMTN, COX7B, ZNF281, PET100, SLIT2, NABP1, NUDT1, EXT1, ZFP36L2, ANXA11, B4GALT1, SEPTIN9, TRPC4AP, UBR5, ANP32A, MVP, RAP1A, IFIT3, SPDL1, WBP11, STK17A, FN1, AHNAK, ZFHX3, CAB39, SMARCA4, CHLSN, NDUFA3, MT-ND4L, PROCR, PICALM, TRAM2, NAA38, S100A6, LAMC1, EIF2AK2, GBP1, IFITM2, MRGPRF, CDKN2A, ENPP1, DHFR, ATP1A1, SERPINE1, EEA1, DECR1, CTSC, TCERG1, GOLIM4, PTGES3, GOLM1, CD81, PPP1R12A, CCNK, HSP90AA1, GLUD1, ARHGEF1, DDX54, HNRNPR, DLGAP4, THAP4, ARID1B, ADIRF, MT-CO1, SCARA3, C1S, MICAL2, DESI1, ID1, SKIL, NMB, CMTM6, ALDH7A1, PTMA, SLC71A2, BSCL2, BIRC6, UBL3, HMGA2, CDC20, ISG20, FUT8, PSMC5, MRAS, RBM42, RHOB, TCOF1, CHD9, HSPG2, ALCAM, SNRPF, MAP1B, HDGF, MAP3K2, FBN1, MT-ND2, GREM2, DOCK5, OGA, FAF1, PKM, CDC42BPA, NAP1L4, CCDC50, PRPS1, EPB41L2, FRMD6, NR2F2, PTPRK, CCBE1, ITPR3, GGH, SLC27A4, NAV1, PLK1, COA1, EPS8, HAS2, CTNND1, TBCB, RRM2, PPP2R3A, TBX3, ZMYND8, LY6E, BRI3, LRRC58, MT-ATP6, SSH2, TUBB6, SUMO3, PNP, GCN1, IQGAP1, WARS1, PPP3CA, UQCR10, S100A10, LRP1, CLTC, TOP2A, SPOCD1, MRPS28, SUMO2, XRCC5, FURIN, GSN, LOXL3, SZRD1, MDK, RBM10, SMIM30, S100A13, BCLAF1, DHX9, CD109, CLMP, TNRC6B, IFI6, PDCD11, CHCHD5, EML4, USP47, ATP5IF1, UTP4, POLD4, VIM, OLFML3, SLC38A2, EHBP1, CTSS, PDCD6IP, GPAT3, WASF2, SPTBN1, NPEPPS, MSX1, CD74, LPCAT2, RERE, UQCC5, SPRED1, PTPN1, CPSF6, WDFY1, UBA1, PA2G4, HECTD1, AMOTL2, CXCL9, MCFD2, WLS, PBK, PRRX1, TBC1D5, APOBEC3C, PLEKHO1, PRKCA, COA3, ARL2, CROCC, LDB2, S100A4, NMT2, USP1, JUN, PCDH9, ABCC1, PTTG1, XPO6, ASCC3, SMIM29, CCAR1, ADNP, CDH11, LPP, IDO1, RRAGA, MED15, ANPEP, PRSS23, GREM1, HLA-A, SEMA3C, SDC1, DDAH2, DDAH1, MRPL51, SACS, PHLDA1, DBI, MTAP, GANAB, FAM20C, BST2, SMC3, ADD1, RPL39L, PSMB3, IL18BP, RGMB, COL6A3, FRMD4A, NT5E, CNDP2, FRMD3, ADD3, BAX, AGAP1, MT-ND1, LSM4, NDUFB3, YWHAQ, CALM3, IFT25, SRGN, TUBG1, ADISSP, PARP1, IER2, ALYREF, IRS1, EGFR, TARDBP, NAA15, KCNMA1, GMNN, MRPS6, SNAI2, TCF12, GLOD4, PTPRG, ERBIN, PSME1, IGFBP6, EBP, CNP, NCOA3, CAND1, COX8A, HSPA8, WNK1, CCDC34, TCF7L2, PTN, CCN2, NABP2, SRPK2, RECK, NDUFS7, CCDC200, DDX39A, THOC3, CDC27, PACS1, DYNC1LI2, ELN, BPGM, CAPZA1, RBM5, SMARCA5, ITGA2, SYNE1, MDFIC, RRBP1, CKS1B, WWTR1, MED13L, TSLIG3A, PHACTR2, RAB3B, MYO9B, CTNNB1, FDPS, SOD1, HMGB3, RPS2, CXCL12, MIDN, CARD16, RSU1, TLE5, TUBA1C, PRRC2A, TIPARP, ZBTB20, PGD, HMGXB4, PSMB10, TNS1, PODXL, RANBP1, PRKAR2A, HNRNPA2B1, TAOK1, BOLA3, ASAP1, CAPZB, FGF5, PPP6R1, TIMP3, SF3B2, PSMA4, ELOA, C1R, HNRNPM, DYNLL1, PFKP, COL4A2, VCAN, GNA11, PDGFC, TUBB, IFI44L, PSMA2, CKAP4, CCNB1, PSMD3, MACROH2A1, CCDC85B, CAPN2, SH3BGRL3, RHOBTB3, DLST, MCM4, MAD2L1, RAB31, LMNA, ANKRD28, DPYSL3, POLE2, WDFY2, GIPC2, MAGI1, COL8A1, MPC2, FBL, ZFP91, HS3ST3A1, SIPA1L3, ZC3HAV1, ATP2B4, HK1, DDX24, ACIN1, JMJD1C, SSBP3, SGCB, DLC1, DCXR, MRPS14, TEAD1, LRP11, CFL1, ATOX1, GTF2I, SCUBE3, CAP1, DVL1, EPSTI1, DYNLT2B, IGF2BP3, NDUFB4, NOLC1, ZDHHC12, ADGRE5, PSMC1, TAP1, SMAD7, SMARCD2, NEDD4, TGOLN2, MT-ATP8

Column: mmc7.xlsx-Supp_T6-Supplemental_Table_6_Dual_treated_vs_vehicle_treated_MSC_top_DEGs
Genes (2233): TFDP1, SIPA1L3, STK3, PPP1R12A, LRRC58, HEG1, DESI1, CEP350, SMARCC1, EMP1, CCDC91, NSMCE2, DHX30, PEDS1, UGCG, DGKH, RREB1, EFR3A, SWAP70, LRBA, PDS5B, EXT2, TPM1, RRM2, HSPA8, ZBTB38, NEK7, WTAP, CRYAB, ACTR3, CAMSAP2, MCM2, SOD2, ANAPC1, PSME2, TARDBP, SPIRE1, ABR, EXOC4, NCKAP1, TMEM117, TRIP11, MYO1E, KANSL1, NUP58, SND1, SPOCK1, VOPP1, AKAP12, SEC24B, TOP1, GTF2H2C, PRIM2, FNDC3A, ACACA, P3H4, WWOX, PLEKHO1, NBN, GOLGA4, CCZ1, NF2, APCDD1L, NCLN, CDC42EP3, PLAUR, KLHL20, ATP1A1, RABGAP1, PPARD, WNT5A, NPIPB4, PRPF40A, AGPS, GCN1, PRKCSH, NT5E, ALCAM, GTF2I, PDE8A, MEF2A, SH3BP4, DLST, BNC2, STARD7, TGOLN2, PTK7, CCND3, PTBP3, NAV1, USP48, CBX5, SON, HIRA, MDK, BIN3, ANGPTL4, TGFBR2, B3GAT3, MAP4K5, PPP6R2, AHNAK, LAMA4, NME3, RBM22, HMGA1, GNB1, UCK2, APPL1, FOXK2, LARP1, KAT6A, CCL5, EGFR, PITPNA, CDK6, IL11, RNF121, YARS1, RHOT2, SOCS3, SUPT5H, ZCCHC7, IRF2BP2, CHPF2, AHI1, SEC23A, CHPF, STMN1, RIN3, SETD2, DOCK4, API5, INO80, CDK13, GPAM, CDK12, MMP14, ARL4C, TMPO, SRGAP1, SKIL, HEXIM1, DDX19A, RBPJ, GOLGB1, SEC24C, PRKCA, ETS1, ZNF644, SMCHD1, EIF4G3, PRKD3, CBLB, KPNA4, SETD5, ARHGAP21, CHSY1, IARS2, BTN3A2, WIPI2, PALM2AKAP2, GIPC1, NFAT5, COL16A1, SLC4A4, MAGI1, TMEM131, CCDC50, ANKRD10, LPP, CDK11B, GLI2, ZEB1, PTK2, MAP3K2, KANK2, NPIPB3, UPP1, PHLDA1, MT-CO1, NAV2, ERRFI1, KIDINS220, CLTC, FAM193A, PHLDB1, CCBE1, EPSTI1, SENP6, DLC1, NR2F2, KLHL29, ADGRL4, WDR5, APP, TNC, REV3L, CNST, PRRC2C, BST2, KIF13A, LUZP1, RGS3, PYCARD, GPAT3, PDXDC1, IER3, GPBP1L1, ELOVL6, FGF2, GPAT4, PSMD3, PNP, AHR, TCF4, DYM, METAP1, XRN2, RASSF8, STAT6, RIGI, DCN, MAPK8, SKI, ZMIZ1, DAPK3, SLBP, LHFPL6, IFITM3, CCNB1, SLC38A10, CD44, IL18BP, EPC1, NFKBIZ, PPP6R1, DDB1, ADAM12, NUP160, TBL1XR1, ANKFY1, EFL1, MACROH2A1, FBXL17, EDEM3, IPO9, TAOK3, KIAA2013, SPDL1, SPART, MAP1B, NUCB1, AP1G1, VPS54, RND3, VGLL3, PCNX1, MARCHF4, IREB2, HP1BP3, ASXL1, PTN, PTPRM, ELF1, SERTAD2, FOXK1, CDK5RAP2, PKD2, CTDSP2, CUL1, XPNPEP1, NFATC2IP, RIF1, ARFGAP1, CEP164, USP34, ATXN1, RPL39L, UTP20, CDR2, CEP128, DUT, INSYN2B, STX8, ZYX, ALDH7A1, LAMB1, AMFR, DIAPH3, SRGAP2B, TIMP2, NFKBIA, TUT7, TLK2, PPP6R3, LAMP1, RBMS1, CAMK2D, PDLIM5, ITPRIPL2, SLC25A43, TGFB1, ZC3H18, NR2F6, FBXW2, YY1, UHRF2, SKIC3, SCARB2, FRMD6, FNIP1, TNPO3, HYCC1, SCRN1, MAP3K7, CACNA1C, IL17RA, KPNB1, CSNK1A1, TNIP1, IMMP2L, PIAS1, FLNB, MSX1, ERC1, PTAR1, REPS1, BMS1, PAPPA, SLC6A15, VRK2, INTS6, DYNLL2, RRBP1, NCOR2, C1R, PDCD6IP, PLOD3, FSTL1, NHSL1, UBE2T, TAF15, GLYR1, EMP2, PCGF5, PAFAH1B2, QKI, LASP1, RAB3GAP2, MYO9B, PDGFRA, MTG1, CELF1, SF3B1, NPAS2, EXOC7, MYCBP2, HMGB2, AXL, SEPTIN11, OSGEP, UBE3A, BMAL2, LARP4, EPB41L3, DGKI, PLOD1, SH2B3, DNMBP, ITGB5, RAP1A, LY6E, CAPN15, ARF3, SUCLG2, DDX3X, FTO, SMG7, SMAD5, AAK1, CEMIP2, MYO5A, FUBP3, THSD4, TANC2, GMDS, OGDH, GLUD1, KIFBP, ARHGAP18, SUGP2, SPATS2L, NADK, CEP290, AEBP1, NMT1, MEF2D, R3HDM2, TSPAN4, SIPA1L1, UBE2S, SGCD, DYNC1LI2, SLC39A11, DRC8, CSNK1G1, MED1, GALNT2, WNK1, IRF9, CRIM1, USP3, UBE2L6, CDC5L, ZNF544, NEK10, MATR3, STARD13, APBB1IP, B4GALT1, IGF2BP2, YLPM1, ENPP1, SNX29, PTPRA, PLEKHJ1, GCLM, KIF2A, ACIN1, ZCCHC14, HDGF, TRIM44, PSMB8, MGLL, DUSP3, CNIH3, UBE2E2, PABPN1, IBTK, KCTD3, FOXN3, SMG6, SERPINE1, AKAP9, LRCH3, HGS, ANKRD17, VTI1A, DLG1, URB1, SESTD1, EXT1, DHFR, RALA, RALGPS2, EIF3B, PLCB4, PTBP1, SMIM3, CTTNBP2NL, TAPBPL, FUBP1, GSTK1, HS3ST3A1, ZNF609, TRAK1, RNF216, MYOF, UACA, LDB2, GRB10, LRRC41, CROCC, GPBP1, DSTYK, LRRFIP1, PRH1, RNF149, GOLM2, CAPZB, KMT2E, COL5A2, RECK, POFUT1, TTC3, NELFB, SEC24D, PLXNB2, EPB41L2, HLA-DPA1, HSF1, IFI27L1, TRA2A, ASCC3, STK39, CDK14, MOB1B, AGAP1, DNAJC9, UTP4, EIF2AK2, SOCS6, PNISR, PBX1, PRKD1, EP400, CDK17, BCLAF1, KIF3B, GATAD2A, DYNC1I2, CTPS1, ARHGAP12, DENND5A, ZZZ3, ADPGK, PARN, PDPR, RNASEH2B, NSD2, STX16, EEA1, ABL2, UPF1, ZHX3, CWF19L2, MTMR2, VDR, ABHD2, ARSJ, ADAMTS5, CDC42SE2, CD2AP, GPC6, EBF1, MELK, CCNL2, CAB39, IFI35, TOP2A, CXCL11, CCM2, DPP9, CDC27, SECISBP2, BABAM2, CFLAR, MEMO1, MYO10, EPN2, UST, SMAD7, PARP12, RRP12, RIN2, BRI3, TNPO1, NRP1, PANK2, SASH1, WNT5B, FNTA, HERC2, DSE, ERAP2, TCERG1, VPS13B, ARID1B, PTEN, TBX3, CNP, PKM, SCAF8, SLC38A2, MAML2, COL4A2, TMEM267, PLCB1, KLHL42, MXRA8, SCAF11, HAS2, PSMD5, UVRAG, ATOSB, ATP2A2, GSPT1, ZNF146, INPP4B, GFPT1, SMC3, USP7, HNRNPH1, MCM3AP, GAPVD1, SPIN1, PAFAH1B1, TOP2B, DCBLD1, VRK1, RNF220, KDM6A, KMT2C, BAZ1B, PLEKHB2, HS2ST1, ESM1, INPPL1, HUWE1, VMP1, PHF14, FNDC3B, CREB3L1, GFPT2, TOM1, MFSD12, DHX38, SLC7A1, METRNL, PRR16, MCM6, ADAM19, DYNC2H1, HOMER3, SERINC2, FMN2, MTOR, PRR11, ZMYND8, CUL3, ASB3, SLF2, WASHC4, CDYL, AFF1, IFI44, SLC44A1, EHD4, TUBB4B, EPS15, SUPT16H, SHC1, SBF2, MAP1A, EPS8, HIF1A, ZZEF1, RPS6KA3, WDR6, SRSF2, PAMR1, VIRMA, SLC71A2, MIS18A, CTSZ, MEAK7, NBR1, CHD8, IER2, ITGAV, MPZL1, ATAD2, PDLIM7, HSPB1, TNKS, FUS, LPGAT1, E2F4, NUP50, RNF4, NFKB1, SPRED1, MTF2, STT3B, ZBTB35, TMEM259, FN1, TCOF1, SRGN, STAT2, RHOB, SMG9, RTF1, MCPH1, FADS3, SP3, FRMD3, LMCD1, ZFP36L2, TAOK1, HNRNPU, KLHL5, SLMAP, DCP1A, BRD4, IFI6, RPRD2, CRADD, UHMK1, SETX, SH3PXD2B, ARFGEF2, SPRY2, UBR1, GLIS3, CDH13, CLASP1, MKNK2, WSB1, ZNF638, SP100, S100A2, FASTKD2, RBPMS, KDM5C, MUS81, STEAP1, SMC2, PIP4K2A, ABCC1, BTBD9, ROCK1, ATM, TBC1D5, KDM5A, ASCC2, USP33, USP22, RUSC2, ELAVL1, WDFY1, CDC42BPB, SEC23IP, TUBB6, R3HDM1, ATAD3B, XPOT, VGLL4, SMC4, PBX3, SFPQ, INSIG1, KCNMA1, STRN3, LTBP1, LMF2, IDO1, SPATS2, EPG5, CDIN1, POLE, ATP6V1H, RBMX, SYNE1, HEATR1, GOLM1, MGA, MINDY2, NSD3, CEP170, MYO1B, MICALL1, SLC8A1, EXOC5, SNRNP200, TENT2, GIPC2, PAM, OGFOD1, AMOTL1, AURKB, GREM2, MCL1, ITPR3, MAPK1, PBRM1, SAMHD1, EMILIN1, MARCHF7, USP24, NUCKS1, CCDC93, ARID4B, RAB10, PNKP, SUN2, KPNA1, ITGB1, CENPC, MT1M, KLF7, TPP2, IPO7, NOLC1, PKD1, SF3B3, VPS13C, ZFP36L1, PURB, LHFPL2, TSPAN5, FBN1, CTTN, MT-ND1, UBP1, USP9X, ELK3, PLAGL1, KCNJ6, DECR1, THADA, FYN, UTRN, DCUN1D4, MCM3, FOS, MAP4, NLN, HS3ST3B1, UBAP1, ASH1L, CRK, MYLK, VCP, IFIT1, CA12, KHDRBS1, P4HA3, DTL, SFXN1, ISG15, CIZ1, ANKRD12, SRSF11, CKS2, FAM120A, MOB3A, IRAK1, NAP1L4, PAK2, PHACTR4, CCSER2, ARHGAP24, ITGA2, BASP1, BCL9L, TTL, ATXN2, MPRIP, SLC30A5, FBXL7, USP47, IGF2R, TFPI2, ADAMTS1, ENOX1, DSP, SETD7, TIPARP, PPP1R13L, PHF20L1, CSTF3, ADAM9, TCAF1, WDR70, ZBTB20, PTPRJ, LAMC1, SCG5, NUDCD3, PALLD, TFCP2, COPA, ZFAND5, MBOAT2, MTCH1, MT-ND5, TCF25, MED15, RICTOR, CASK, NBAS, ZNF618, TENT4A, C1GALT1, TOR1AIP2, NID2, MCM5, RASAL2, SGCB, U2SURP, HLA-DPB1, DYRK1A, NFIX, ZNF721, FBXO11, ORC6, TXNIP, ARHGEF2, RNF213, GREM1, TRPC4AP, SULF1, WARS1, SFSWAP, RSF1, APBB2, DNM1L, FBXL5, RAF1, SMC5, ABLIM3, RABGAP1L, CD46, CEBPZ, BCAR3, URI1, OCIAD2, PPFIBP1, SMARCD2, CPSF6, DDAH1, FGFR1, CXCL5, NES, MYBBP1A, RABEP1, ISG20, ADAMTS12, FER, HSPG2, MT-ATP6, ALPK2, ADGRL2, PARP14, PRRC2A, DHX36, AHCTF1, MTAP, EFHD2, LATS2, CCDC34, RSBN1L, ATG7, PTPRK, BBX, YTHDF3, RHOBTB3, SSBP3, CCDC88A, IFI27, ADAMTS6, FMNL2, KIFC3, REST, MAVS, SMC1A, IRF3, BICD1, CORO2B, CPEB4, FOXP1, SPEN, TOMM70, RBBP6, SPG11, RAP1GDS1, SUPT6H, GOLGA2, RUFY3, RUNX1T1, GNL3L, GRN, ENG, NID1, ROCK2, ITCH, NEMF, JAZF1, AOPEP, RFC3, SNX9, GRB2, PRDM1, PITPNC1, THBS1, CENPB, APC, UBR4, RORA, KMT5A, MAP3K20, NAV3, HECTD1, IRS2, COPB1, FOXO3, TRERF1, P3H2, PTTG1, HIPK3, VAPB, ANKRD11, BRD7, HERC4, PTPN12, ASAP1, GAS6, RAPGEF1, SLC30A7, SNTB2, BRAF, ANKIB1, STAMBP, MALT1, GALNT10, SMAGP, LRP11, PDXK, BMPR2, CHD9, ARHGAP22, RANGAP1, DCAF7, ANKRD28, MME, METTL3, UBA2, COL6A3, BCL2L2-PABPN1, TBC1D1, CRIP1, PDS5A, SRPK1, ARF6, CUX1, FADS1, ARHGAP5, INHBA, ICAM1, WDR36, TNS1, GFM1, HAS1, PTPN1, RRM1, WDR82, ELF2, C5orf24, PNPT1, RC3H2, SMURF1, SPAG9, SIK2, CCNY, RBM42, ZNF532, NAA35, LMNA, GNS, ZNF106, PKN1, P3H3, DDB2, LMO7, BLTP2, FJX1, SSH1, HCFC1, N4BP2L2, TTC28, PLSCR1, SLC16A3, SLC38A5, FUT8, VASN, CCAR1, TGM2, SEMA3C, NUMB, RECQL, IL6ST, IFI30, ZNF292, HSPA4, PUM1, ANTXR2, BTAF1, GPATCH8, MAPK14, OAS1, MYO19, UBE2E3, NET1, DISP1, ACP2, RABGEF1, RAB3GAP1, ZMYM2, DIDO1, FAM91A1, H2AC19, CCN2, UBE2R2, VIM, DCAF10, ACLY, CAPN1, WWC2, CTHRC1, DCTN5, NAA15, EMC1, DDX39A, GIGYF2, RRP36, GLA, GBF1, LETM1, TXLNA, DIP2C, SLC25A36, PODXL, RB1, TEAD1, TMEM87A, FSCN1, EIF5B, NRP2, PSME1, SH3PXD2A, TLN2, KDM1A, RRAS2, STAG1, NPIPB5, SS18, RAD23B, FARP1, ARGLU1, WIPF2, GBA1, DVL1, PSPC1, CAND1, STK17A, HLA-DMA, TUBB, PPP2CB, ENOSF1, CYBA, CPT1A, NCOR1, GTF2H3, SPPL2A, RLIM, MECP2, CTSS, ANPEP, MAST2, MT-ND4L, ROBO1, TTC17, MICU2, C6orf62, FARS2, ELAC2, SEPTIN2, UBAC2, RFC4, GOLPH3, GUK1, RSRP1, GTF3C1, BHLHE40, PLEKHA5, PTPN14, RFX8, PLXDC1, NBPF10, MDM2, NABP1, SPIDR, SAMD4A, RAPGEF2, APOL6, ARHGEF40, HTT, COL8A1, CBX6, FERMT2, STK38, TLE5, EHD1, GBP1, FGF5, FLII, OPTN, CNOT1, WAC, ZKSCAN1, MVP, KIF22, XPO1, LONP2, PTPN9, SLC25A37, NEGR1, CALD1, RBM27, E2F7, ZC3H14, UBR5, LGALS3BP, HSPH1, FTSJ3, ANKHD1, MAFG, SNX14, BACH1, HIPK2, SUPT20H, DDX54, KLF6, CDCP1, SPTAN1, ZC3H7A, UBE4B, SPRED2, ITGA1, CTNNA1, OGT, ETS2, FZD8, GOLGA8B, STX1A, PPIG, OPA1, HNRNPUL2, PLXNA1, PCSK7, DPYSL3, E2F3, SRRM2, NAA50, NFIC, ATRX, SNX25, SRRM1, QARS1, ABI3BP, SPRY4, FAM177B, XG, LPXN, FAF1, PMEPA1, NKTR, POLR2B, IWS1, TRPV2, NSUN2, DDHD1, CAPRIN1, CBFB, PRICKLE2, EP300, ZFR, ASPH, ANLN, USP32, ADNP, GSN, NAA25, NEK9, KMT2A, AKAP13, TNRC6B, RBMS3, EHMT1, FOSL1, RABL6, PLEKHM2, NBPF12, CCDC85B, NPLOC4, ATP2B1, SLTM, PNMA1, ZFHX3, NCSTN, SYNJ2, PNN, FURIN, SDC1, MIDN, PDHX, PSMB10, TWSG1, HLA-DRA, VEGFC, DCTN1, CXCL12, RIPK2, CSE1L, LTBR, WASF2, TRIP12, DNPEP, NTNG1, COL7A1, TENM4, MMP16, YAP1, DNMT1, SIX1, SPOP, RBM5, PMAIP1, IPO11, GNA11, HLA-C, DIAPH2, TSC22D2, ELN, MSN, ASAP2, THOC2, ZFP91, FLOT1, SLC9B2, TRAF3IP2, IGFBP7, LAP3, ATXN2L, GOPC, VPS35, RUNX1, MT-ND4, RBM6, TRAM2, NF1, PIGK, TCF7L2, PLS3, HNRNPD, LUC7L3, RGMB, CSNK1E, ERBIN, VAMP5, CLOCK, AGO2, GMPS, G3BP1, KIAA0930, HNRNPM, PPP2R3A, OSBPL3, CPPED1, TAP1, ST3GAL1, SOX5, HSP90AB1, ARID1A, NPEPPS, CD74, LRP1, CD81, EHBP1, SMIM29, PTPN13, PARD3, HLA-DRB1, DCBLD2, SH3KBP1, IFIT3, KLHL21, XPO4, ATAD1, PDE4B, WDFY2, PHC2, NPRL3, TAP2, CDH11, VAV2, GPR107, SERPING1, BRD9, CDK11A, SVIL, CCND1, TJP1, TM9SF4, UBE2C, REEP3, ABI2, WDFY3, VARS1, HAPSTR1, AGO3, MMP1, SCMH1, SUCO, AMOTL2, VCL, SDCCAG8, POLR3A, SLC16A1, CBR4, PYGO2, MAD1L1, SUZ12, TPBG, RNF115, NUP93, USP53, MAPKAP1, JARID2, MBTPS1, COL6A1, UBAP2, ANO6, OXSR1, BRIP1, ARHGEF1, TRPM7, MAPKAPK2, HLA-A, PKN2, UBE2G2, H2AC18, PSMG4, MSL1, BTBD7, CARS2, KPNA2, ITSN1, WLS, DIAPH1, IL32, TENM3, USP36, COL27A1, CSTPP1, NR3C1, SLC2A4RG, CLUH, MRTFA, COL4A1, LMNB2, RARRES1, AFG3L2, FOSB, ITGA5, OTUD4, NFIB, SREK1IP1, BOD1L1, ITGB3, MED13, MRC2, MBD5, DDX5, TMEM158, AUTS2, CORO1C, ADAMTSL1, CCDC200, MAD2L1, PBK, PKP4, SRPK2, ERLIN1, MACIR, NMD3, XYLT1, MTMR9, ACADVL, DNAJB14, KIRREL1, DNM2, IFITM2, SH3D19, PRKAR2A, PRP4K, OSBPL9, ANKRD13A, APPBP2, EVI5, TRIO, POGZ, NEDD4, RBM26, ADGRE5, SMURF2, MRPS27, CHD2, ZNF281, NOTCH2, ANO10, ZNF148, KPNA6, SLC35F5, MT1E, DPP8, PLOD2, MAP3K4, SRSF4, ZDHHC20, IPO5, CALM3, PARVA, COXFA4L3, POLK, TNKS2, UBASH3B, BPGM, TRAF3, PPP4R3A, MTHFD1L, TMEM184B, TASOR2, POLR2A, ARHGAP1, CDKN3, ATP2B4, CDH4, SH3RF1, MARCHF6, P3H1, CLMP, EXOC1, CREB1, COG5, CFH, KLF10, MACF1, LRP10, ESRRA, CHD4, SMG1, PCLAF, SESN2, MARCKS, DCAF6, XIAP, LOXL3, CDC73, DDX24, BIRC5, TRIP6, CTSL, FKBP8, MYO1C, FBXW7, TACC1, NECTIN3, PRICKLE1, SAMD4B, JADE1, NMB, RERE, TULP4, SMARCA4, BPTF, ELL2, AP2A1, PLEC, QSOX1, TPGS2, ZC3HAV1, RASA3, FAR1, DDX6, TPST1, SEC31A, MDFIC, MT-CO2, ATF7IP, DCK, NCS1, PRRX1, ARMC8, ILF3, ACBD3, CLIP2, SART1, DRAM1, EPRS1, SSH2, HMGXB4, ATP10A, CPSF2, PLAU, ELP4, IARS1, DDX17, PPFIA1, PSME4, UBE2G1, SEC24A, NBPF15, CKAP4, CLIP1, NOC2L, SCYL1, ATP6V1A, ARHGEF10, BIVM, TMEM165, PPIH, PURA, IFITM1, DNAJC11, TBX15, ERO1A, CDH2, PUM3, HLA-E, ZNF827, RRP1B, PON2, ZC3H13, SCFD2, CD47, ATP2C1, PIK3C3, CLSPN, EIF3A, CEACAM19, STEAP3, CD82, LARS1, LOXL2, LMO4, WRN, NSD1, PRKCE, PLAAT4, PHF20, ABL1, FLRT2, AKAP10, STX12, KIF1B, TLK1, HK1, AKT3, PTPRG, NPIPA1, BCAR1, STC1, HACD3, SUPT3H, FOXD1, CLSTN1, HLA-DRB5, POM121, DPYD, GPATCH2L, PPIP5K2, SPECC1L, TIMP3, AGFG1, DHX15, TTYH3, NECTIN2, DOCK9, CENPW, VPS35L, RBM14, IMMT, LRRFIP2, MTREX, LSG1, GLG1, ZNHIT6, STAG2, RASA1, MT-ATP8, PCDH9, DDX23, TRIM28, ISLR, CD276, KCTD12, CDKAL1, P4HA2, STOM, UHRF1, CDC20, SEMA7A, VPS13D, AP2A2, SLC9A7, PHACTR2, MTX2, SRGAP2C, SLIT2, HES1, ACBD6, YWHAH, DYNC1H1, ERCC2, HELLS, NIBAN2, PROCR, TUG1, NTM, NUDCD1, TGS1, ATP13A3, THOC1, DDX42, SEC16A, SCO2, ATP8B2, ELOA, TCF12, LPCAT2, MT-CYB, MAN1A1, CPSF7, PTCD3, PDGFC, GJC1, LIMA1, COX7A1, CAPN2, NCOA2, PPP1R15B, FAM20C, IFI44L, SHLD2, USP11, MARVELD1, ACTN4, OGA, SMTN, DOCK5, PHIP, NBPF9, USP5, FRYL, MIER1, ARHGAP10, GOT2, PDSS2, PACS1, MBNL1, RNF38, VPS8, DOCK10, ITPRIP, PXN, SPPL3, SPTBN1, TGFBI, RBM25, NFE2L2, NIPBL, ABHD5, EFTUD2, COL1A1, NRIP1, WBP11, HMGA2, KIRREL3, NRG1, CTBP1, JAK1, IRS1, IQGAP1, CAST, DCAF5, SPG7, FLNA, LARP4B, PRKG1, NCOA3, SMARCA5, BCL2L1, TAPBP, HECTD4, GPHN, PRKRIP1, NOMO2, SNX19, PEAK1, UBA3, MCM4, ABCC3, HIP1, NSMAF, MYH9, NREP, COL5A1, RPA1, ACTN1, UBTF, MED13L, SMARCA2, EXOC6B, YEATS2, TMEM181, ATP8B1, PRMT2, SENP5, NUP107, TRIM56, LRIG1, PCCA, MLLT10, KCNQ5, PSMD2, FHOD3, VCAN, HMGXB3, ADK, SNRNP70, ABI1, DHX9, ITM2B, WSB2, LTBP2, TPR, ITFG1, METTL9, GOLIM4, PAK1, MAN2A1, HDAC8, ADD3, PPP2R5E, ZMYND11, MICAL3, MEIS2, RAB6A, B2M, ZFAND3, MFN2, RTN4, NOL10, LARGE1, KLC1, CHFR, CLDN12, ARIH2, ARL5A, EBF3, ACOT7, TRIOBP, TBK1, PTBP2, SPOCD1, EML4, ACAP2, ARHGAP29, LRRC8C, ATR, BRCA1, GSE1, MKLN1, UBN1, ACSL4, BACE1, SPHK1, MAP2K1, FNBP4, NRDC, WEE1, SLC2A3, LIMS1, TRIM22, RAB3B, TYMP, LCOR, ZSWIM6, ITGA3, SCARA3, USP10, NBPF14, FOCAD, RANBP2, JUNB, PPP3CA, MMP2, DICER1, HDAC7, RFC1, TOM1L2, CTNND1, GNA12, TUBGCP2, TFRC, RAI14, EIF2AK4, POU2F2, RAD51B, BAZ1A, SH3BP5L, KLF13, FAP, GMNN, PI4KB, MYL9, DUSP5, ZC3H7B, NDST1, OAS3, SLC20A2, SCYL2, HLA-B, UBE2H, APOL1, MGAT5, MT-ND2, BDP1, CARM1, APOLD1, TAF2, CRABP2, ARHGEF12, STAT1, NUP153, LRPPRC, DOCK7, PARP1, RAB31, DDX60L, MAP7D1, PIEZO1, SRRT, PLCL2, ARL6IP1, PPWD1, RNF24, IER5, AP3B1, SPTLC2, PACSIN2, SLC4A2, HELZ, DST, RYK, MAP4K4, HLCS, CTNNB1, GNB4, MT-ND3, DDX46, ECE1, CTSK, UBE2K, WAPL, STK10, XAF1, LOXL1, ERGIC1, ABCC4, EIF4G1, GOLGA3, PRKDC, DUSP6, SEMA3A, STXBP5, PRRC2B, MSH6, LRRC8A, MARK3, HLA-F, ANKLE2, HSP90AA1, KANK1, TRPS1, ECPAS, CTBP2, PRC1, VPS53, PAN3, MLXIP, KATNBL1, SAFB, MAP4K3, PPP5C, KHSRP, NT5C2, COLGALT1, IL4R, PWWP3A, ENAH, CUL4A, ARID5B, TMEM245, NUFIP2, GON4L, CNTLN, COL6A2, GART, ANKH, MBD3, GLS, NCBP3, OXCT1, RAD50, SLC20A1, ARPC5L, ARIH1, RTTN, OSBPL8, MON2, MAN1B1, ZNF598, ADAM10, SCPEP1, HIVEP2, CD109, FRMD5, ANKRD13C, F3, ITPRID2, MAGI2, SRPX2, AFF4, IGF1R, ZNFX1, SF3B2, SCFD1, CTSC, RAD21, CD248, KPNA3, PML, SCML1, GPCPD1, VEGFA, CCNL1, MX1, ZFC3H1, SMYD3, ARHGAP35, JMJD1C, FLNC, ACSL3, BMP1, PUM2, UNC45A, PRPF8, PDCD11, ABCF1, FADS2, PTPA, JUN, HDAC1, PLXND1, NASP, UBE2Q2, EXOSC6, UBL3, PDZRN3, FCHSD2, RBM10, ATXN10, HEATR5A, METTL15, CFB, BICC1, WWTR1, UBE3C, ZBTB7A, UGGT2, CYFIP1, USP15, CKAP5, WDR26, TRIM33, ARRDC3, IGF2BP3, MYO9A, ICMT, C1S, ADD1, PSMB9, PIP5K1A, PCM1, CSDE1, SATB2, KLF12, MTHFD1, KIAA1549L, ODF2L, CMTR1, ZNF451, BCAP29, CUL5, NLRP1, GGNBP2, TIAL1, TUSC3, GNAQ, TSHZ3, XPO6, CDC42BPA, CNDP2, ZC3H3, CLPX, TBL1X, RSPRY1, UBA6, TSC1, NONO, ADAR, CHST11, ZWINT, ARHGAP17, ANXA11, GINS2, TIAM2, SQOR, PSMD1, COP1, MCMBP, ITGB3BP, LTO1, MICU1, TP53BP1, DLGAP4, JAM3, PARP4, HNRNPUL1, ARFGEF1, SP110, CXCL9, PICALM, MMP3, NFX1, MICAL2, SLK, PIAS3, GPR176, SLFN5, STAT3, TMOD3, DOCK1, DNAAF9, REX1BD, PAWR, TACC3, MAT2A, DCTN4, KRIT1, PSD3, GANAB, PPP4R2, OXR1, PIK3C2A, ZNF83, CPED1, TNRC6A, ARMH4, SAMD9, NUMA1, LARP7, CACNA2D1, RPTOR, RASA2, TAB2, MSANTD3, KCNK2, NUP98, FIP1L1, RALY, CLASP2, SETBP1, PFKFB4, KDM5B, DDR2, PFKP, ADAMTS2, PDE4DIP, TYMS, CREBBP, EXOSC10, YWHAG, SREK1, HOOK3, NUP85, TNRC18, QRICH1, STK24, FRMD4A, GAK, SLC4A7, TRHDE, PCNX4, MSRB3, TLN1, PDGFRB, PCNX2, UBA1, STXBP3, SACS, TNPO2, LAMA2, CSMD2, DUSP1, SRGAP2, USP1, TMEM248, ACVR1, CREB3L2, KDM2A, LEO1, OAF, SOX4, VEZT, SLC25A24, BIRC6, RPS6KC1, C2CD2, UTP25, MCM7, BLZF1, RIC8A, RCC2, CENPF, CYTH3, ANP32E, INVS, RSRC1
